Gene lists read by software from the paper's tables and supplementary files (Rummagene). Names were converted to human gene symbols, whatever the organism studied; row order is not kept.

Genes (131): HINT3 TRMT11 ERAL1 KAT6A ATG5 KATNA1 ANKRD6 CCNC HACE1 LSM1 HDAC2 RPS12 INTS2 AKIRIN2 PYY SNX3 RNGTT USP32 UST UBE2J1 TTC39B HDDC2 OSTM1 SMIM8 NT5E PGM3 EPN3 NT5DC1 ASH2L PTPRK RPS6KB1 ASF1A C17orf58 TOM1L1 RSPO3 MAPT CHD6 HECA PEX3 MAP3K5 SPATA20 HEBP2 GDAP1 PSIP1 GDPD1 SLC18B1 RPF2 KDM4C ADGRG6 L3MBTL4 MANEA CEP85L FBXL4 SLC25A39 MSI2 FADD HSF2 KATNIP CCDC28A RUNDC1 ZMAT4 KPNB1 TUBG1 RAB3IP PHACTR2 RTN4IP1 CDC40 MARCKS MDN1 ARHGAP18 LUC7L3 UTRN MPP3 CENPW P3H4 AMD1 STAU2 TPD52 RRAGD LETM2 BAG4 NAGS PLPBP TNFAIP3 TPD52L1 ZNF703 KRR1 POPDC1 EPB41L2 IFNGR1 PRR15L TBPL1 NSF TLK2 STX11 RAB20 CYB561 PNRC1 FRS2 SF3B5 PLAGL1 DCBLD1 STX7 CYB5R4 ASCC3 BRF2 NDUFAF4 HIVEP2 TUBE1 RAB11FIP1 HMGN3 LMBRD1 FBXO30 SYNCRIP PDSS2 DDHD2 IKBKB AKAP7 TERF1 SLC6A4 NCOA7 QRSL1 ECHDC1 G6PC3 WASF1 COQ3 PLPP5 NUS1 LARP4 FGFR1 GOPC
Column: pone.0081843.s019.xlsx-Table_S3D-Unnamed_1

Genes (302): GOPC PSIP1 MTNAP1 FKBP10 DBF4B CLTC TUBG1 BOP1 RPF2 LSM1 MYBL2 TMEM134 ERAL1 AP1G2 MAN1A1 PLPBP RGS19 CCDC43 LTO1 CYRIB TLK2 HSF1 STAU2 VDAC3 NFIB ADGRG6 PDSS2 FDXR AP1G1 RAD54B ZNF703 SCRIB HACE1 SPAG5 IRAK1BP1 AIP TM9SF1 GSDMD WWP1 EBAG9 BCLAF1 IKBKB RWDD1 CPSF1 GPAT4 E2F7 STX11 SLC17A9 CACNG4 REPS1 TOP1MT C12orf60 ZNF34 ANAPC7 ASH2L HID1 NHERF1 FBXL4 AIG1 YWHAZ HEBP2 UTP23 PYCR3 RAD9A LRRC14 SLC35A1 RRAGA GNAQ SLC52A2 RDM1 VPS13B TSNARE1 STX1A LAPTM4B P2RY2 SEC23B SNAPC3 FGFR1 CHD6 OPLAH MTCL2 PNN IFT20 CEP85L CABLES2 NT5DC1 TSPYL1 CCND1 GINS4 SGK3 SLC39A4 SF3B5 SHARPIN RBM12B HAUS6 ADRM1 RSAD1 PIGS RMDN1 DDHD2 LARP4 ADCK5 SQLE RAB3IP MTDH RNF170 PGM5 BCAS4 AMD1 THEM6 ORC3 CYB5R4 SNX3 TUBE1 FRS2 ATP6V1C1 ARID2 CITED2 PPFIA1 SLC35B1 EIF4EBP1 KPNB1 KLHL9 SERINC1 SLC26A7 RAD21 ARF3 MRGBP RHPN1 PPP1R16A NUP107 UFL1 ZC3H3 SESN1 ADIPOR2 EME1 ATP6V0A1 ATG5 HMGN3 NDUFAF4 PARD6B MARCKS CIT CLNS1A KAT6A ATP2A2 TBPL1 L3MBTL4 HECA DCAF7 SLC26A11 KRT18 UBE2C TONSL RECQL4 CCDC28A CEP95 ZNF335 KIFC2 FREM1 TPD52L1 MPP3 ASF1A LRRCC1 COX6C PAXIP1 ATAD2 CRNKL1 EPN3 ARHGAP18 NCOA7 PSMC3IP NUS1 RRM2B COQ3 TAF4 PTK2 H2AJ ZNF217 UTRN PEX3 CCDC47 ZBTB14 SMIM8 ESPL1 SACK1H ANKRD13D BRCA1 ARFGAP1 ATP9A B4GALNT1 CHFR MDN1 MAP3K5 TMEM97 LRATD2 PLPP5 TBC1D31 CTTN POPDC1 LLGL2 YTHDF1 DOCK8 G6PC3 ASCC3 FBXL6 FOXK2 BRF2 GIT1 CACNG1 SLC39A6 KTN1 HIVEP2 PHACTR2 P3H4 TTC39B SYNCRIP MAPK15 ST3GAL1 EVPL TLCD1 MPP2 QRSL1 PHLPP2 MANEA ZBTB24 RNFT2 SLC39A11 CSE1L CCNC SKA2 RUNDC1 NSRP1 CD164 HINT3 TRMT11 WASF1 PTPRK LETM2 ECHDC1 CDC40 DLGAP5 AQP11 NSF GDAP1 RSBN1L CYB561 NAGS RALGAPA1 TERF1 TAOK1 TROAP ANKRD46 SUDS3 DNAJC7 SMPDL3A GRHL2 ESRP1 KRR1 MSI2 ZBTB10 FADD MTERF3 TNFAIP3 LRRC46 RPS6KB2 LUC7L3 MAPT AP3M2 INTS2 RNF146 RACGAP1 ZNF250 SRGAP1 SPAG1 ARFGEF1 RAB11FIP1 CDKN3 METTL2B VPS28 SLC25A39 ZFTRAF1 PIGT UBE2J1 PNRC1 GNPNAT1 TM2D2 TPD52 OSTM1 AZIN1 CCNE2 USP32 PYY SPATA20 AKIRIN2 PGM3 PTPN1 STX16 SACK1D GDPD1 SH3BGRL2 BAG4
Column: pone.0081843.s019.xlsx-Table_S3E-Table_S3E_Comparison_of_expression_levels_according_to_CNAs_Mann-Whitney_FDR_0_05__luminal_B_vs_non-luminal_B_BCs

Genes (247): SRGAP1 BAG4 TNFAIP3 PYY H2AJ PYCR3 ATAD2 SEC23B ARFGEF1 PTPN1 VDAC3 ZC3H3 SLC39A4 RECQL4 C12orf60 UBE2J1 FREM1 GPAT4 SMPDL3A UTRN SH3BGRL2 MAPT ASH2L SLC26A11 ESRP1 RACGAP1 RNFT2 CITED2 ADRM1 RAB3IP ADIPOR2 PLPBP AP1G1 STAU2 CCNE2 MAPK15 HMGN3 FDXR PPFIA1 ZNF703 RSAD1 LRRC46 YTHDF1 RAD9A TOP1MT CCDC43 SACK1D CIT P3H4 RPS6KB2 FKBP10 KAT6A HSF1 SYNCRIP ZNF34 CEP95 FRS2 TBPL1 PARD6B PPP1R16A CCND1 COX6C MRGBP NAGS SHARPIN ZFTRAF1 KPNB1 ARFGAP1 PTPRK UTP23 CABLES2 YWHAZ PGM3 REPS1 RNF146 QRSL1 TMEM97 SCRIB SESN1 ATP9A G6PC3 ANKRD46 RUNDC1 RAD54B ADGRG6 LLGL2 EIF4EBP1 PEX3 LUC7L3 MDN1 GDAP1 MTDH THEM6 NHERF1 ADCK5 STX16 RAB11FIP1 HID1 MSI2 ZBTB24 RHPN1 CSE1L SLC39A11 AIP TLCD1 PAXIP1 AP3M2 RMDN1 TLK2 EPN3 GNAQ SLC26A7 SPAG1 WWP1 NDUFAF4 CHD6 RRM2B CACNG1 ASF1A VPS28 RRAGA LRATD2 SKA2 L3MBTL4 FOXK2 CYB561 IFT20 KRR1 SPAG5 DNAJC7 STX1A PLPP5 CDC40 DBF4B SACK1H UBE2C EVPL SLC17A9 CPSF1 PTK2 ZBTB10 BOP1 RALGAPA1 MYBL2 INTS2 NSF NCOA7 ARF3 ZNF250 SLC35B1 CDKN3 SERINC1 TSPYL1 ECHDC1 NT5DC1 RDM1 GIT1 BCAS4 CACNG4 TPD52 UFL1 DOCK8 SLC25A39 POPDC1 B4GALNT1 TM2D2 CTTN E2F7 EBAG9 AMD1 ATG5 FGFR1 GNPNAT1 CCNC PNRC1 TMEM134 ANKRD13D ZBTB14 COQ3 MAP3K5 HACE1 RNF170 TERF1 GINS4 TAF4 TROAP LARP4 TRMT11 LETM2 MPP3 OSTM1 BRCA1 NUS1 GSDMD TUBG1 GOPC ANAPC7 ESPL1 BRF2 SNX3 MTNAP1 LSM1 FADD KIFC2 ASCC3 AKIRIN2 FBXL6 HECA DCAF7 GRHL2 TSNARE1 LTO1 HEBP2 MPP2 PHLPP2 LRRC14 ATP2A2 ATP6V1C1 MTERF3 NFIB TONSL SLC39A6 EME1 ST3GAL1 PHACTR2 KLHL9 DDHD2 CYB5R4 CCDC28A SLC52A2 MTCL2 PGM5 NUP107 USP32 AQP11 ERAL1 ATP6V0A1 AP1G2 PSMC3IP SPATA20 P2RY2 GDPD1 CEP85L TUBE1 SLC35A1 CD164 KRT18
Column: pone.0081843.s019.xlsx-Table_S3F-Unnamed_1

Genes (331): LRRC14 PSIP1 AP1G1 AKAP7 STARD10 CIT NCAPG2 BOP1 PTK2 SEC23B ARHGAP18 RRAGA P2RY2 CPSF1 NUP107 CTTN RALGAPA1 TMEM134 RECQL4 SMPDL3A EME1 GDAP1 GNPNAT1 EIF4EBP1 HSF1 GPAA1 ECHDC1 CYB5R4 EZH2 UTP23 LMBRD1 COX6C MANEA KAT6A ADCK5 HSPB1 DCAF7 PYY UBE2C WWP1 MTDH THEM6 SESN1 LTO1 ANKRD46 ATP6V1C1 PUS7 LETM2 ADIPOR2 BAG4 SLC35B1 WASF1 MTERF3 ASAP1 POP1 DLGAP5 MAPK15 PRR15L RTN4IP1 NCOA7 KLHL9 HDDC2 TONSL MRGBP SACK1H NFIB TK1 RRM2B TUBE1 PLPP5 CACNG1 NUP205 HDAC2 DOCK8 LARP4 ZBTB14 SLC52A2 TNFAIP3 AP3M2 ARFGEF1 LRRC46 MPP3 LRRCC1 ESPL1 MYBL2 SLC39A11 RPS6KB2 DNAJC7 ST3GAL1 PGM5 ANKRD13D EPN3 CCNE2 BCAS4 SF3B5 CDCA3 TAF4 RAB20 HEBP2 TLCD1 HACE1 TTC39B SLC39A4 INPPL1 SLC25A39 NSF RAB11FIP1 UTRN SKA2 RNF170 LAPTM4B GDPD1 SRGAP1 AMD1 H2AJ KDM4C HSF2 OSTM1 OVOL2 SLC35A1 PAXIP1 MSI2 AIP COQ3 GINS4 YTHDF1 FOXK2 YWHAZ C17orf58 DCBLD1 IKBKB PPFIA1 RSAD1 ZNF572 SLC18B1 STX16 PGM3 EBAG9 KRR1 FREM1 CDC40 GOPC CITED2 TSPYL1 RDM1 BRF2 KATNA1 CCDC28A KRT18 PTPN1 CEP85L ATP2A2 QRSL1 DDHD2 RNFT2 LSM1 NOL11 RMDN1 PLAGL1 ZBTB24 TYW2 RAD9A P3H4 ARF3 FRS2 PHLPP2 RSPO3 C12orf60 CSE1L RRAGD TPD52L1 SLC26A11 RHPN1 STMN3 TOM1L1 GSDMD NUS1 RAB3IP UBE2O ATAD2 FBXL6 NT5DC1 CABLES2 SPAG5 BIRC5 SRSF2 INTS8 ADGRG6 GRHL2 ANKRD6 SPATA20 TBC1D31 AP1G2 TLK2 KATNIP AQP11 KPNB1 RNGTT SMIM8 MAP3K5 IFNGR1 GPAT4 TM2D2 SCRIB GIT1 TSNARE1 GNAQ PLPBP HINT3 PNRC1 PHACTR2 LRATD2 FOXM1 RAD54B ATG5 MTBP DBF4B CENPW PPP1R16A UBE2J1 STAU2 VDAC3 B4GALNT1 ZNF250 MTNAP1 RHBDD2 VPS28 TMEM97 PSMC3IP SPAG1 HECA ZBTB10 AKIRIN2 HMGN3 ATP9A MAPT EVPL E2F7 IFT20 TERF1 ASF1A TRMT11 TPD52 ZC3H3 FKBP10 SLC17A9 CEP250 RPS12 ADRM1 ASH2L ASCC3 NDUFAF4 NT5E G6PC3 TBPL1 PARD6B UST MCM4 RIMS2 PTPRK BRCA1 SLC39A6 HIVEP2 PDSS2 INTS2 ZNF703 KIFC2 CD164 SHARPIN LUC7L3 SQLE CCND1 CYB561 CACNG4 SLC6A4 STX1A RPN2 SH3BGRL2 FBXL4 TROAP RACGAP1 ATP6V0A1 STX11 SLC26A7 CEP95 ESRP1 SNX3 NAGS USP32 CHD6 FADD EIF2AK1 RNF146 RUNDC1 L3MBTL4 SYNCRIP ERAL1 CBX4 SACK1D ZMAT4 FDXR C8orf76 IMPDH1 MDN1 TUBG1 FBXO30 MARCKS TOP1MT LLGL2 MPP2 ANAPC7 PEX3 RPS6KB1 PYCR3 REPS1 CDKN3 JPT1 ZNF34 FGFR1 CCDC43 EPB41L2 UFL1 RPF2 ARFGAP1 HID1 TAF2 ZFTRAF1 STX7 SERINC1 CCNC POPDC1
Column: pone.0081843.s019.xlsx-Table_S3G-Unnamed_6

Genes (34): STMN3 MTBP POP1 GPAA1 OVOL2 C8orf76 CEP250 EZH2 TAF2 MCM4 TK1 FOXM1 JPT1 TYW2 BIRC5 NCAPG2 UBE2O NUP205 RPN2 ZNF572 INPPL1 STARD10 DLGAP5 IMPDH1 RHBDD2 HSPB1 ASAP1 EIF2AK1 CDCA3 RIMS2 PUS7 SRSF2 LAPTM4B NOL11
Column: pone.0081843.s019.xlsx-Table_S3H-Unnamed_2

Genes (46): RSPO3 TPD52L1 HDAC2 SLC6A4 PSIP1 RPS12 MANEA PLAGL1 LMBRD1 SMIM8 KATNA1 TOM1L1 PDSS2 RAB20 HDDC2 SF3B5 ANKRD6 PRR15L RTN4IP1 STX7 WASF1 RPF2 FBXL4 HINT3 DCBLD1 KATNIP NT5E STX11 AKAP7 UST SLC18B1 ZMAT4 HSF2 ARHGAP18 MARCKS C17orf58 RRAGD CENPW IKBKB RPS6KB1 TTC39B HIVEP2 EPB41L2 FBXO30 RNGTT IFNGR1
Column: pone.0081843.s019.xlsx-Table_S3I-Unnamed_1

Genes (94): MTERF3 TLK2 GNPNAT1 EIF4EBP1 SCRIB ERAL1 LLGL2 SLC17A9 SPAG5 ASH2L CTTN CYB561 LETM2 MTDH SLC35B1 TMEM97 TROAP CCNE2 RHPN1 YTHDF1 INTS2 HSF1 ZNF703 RAB11FIP1 GDAP1 P3H4 GINS4 RPS6KB2 FBXL6 CABLES2 SACK1H TUBG1 ESRP1 GRHL2 ZC3H3 TOP1MT PLPP5 ADCK5 TERF1 EME1 SKA2 DBF4B SACK1D PYCR3 CPSF1 SLC26A7 ATAD2 PPP1R16A ATP6V1C1 STX16 LUC7L3 STX1A RAD9A ATP2A2 ADRM1 DDHD2 MRGBP SHARPIN FOXK2 PSMC3IP KAT6A ZBTB10 RAD54B ZFTRAF1 KIFC2 SLC25A39 BRF2 BOP1 LRRC14 ANKRD46 VDAC3 LSM1 FRS2 EVPL GPAT4 CSE1L HID1 TONSL DCAF7 TPD52 EPN3 CIT SRGAP1 UTP23 MYBL2 CCND1 THEM6 COX6C NUP107 AP3M2 RRM2B MPP3 E2F7 ESPL1
Column: pone.0081843.s019.xlsx-Table_S3K-Unnamed_2; pone.0081843.s019.xlsx-Table_S3M-Table_S3M_The_overexpression_of_67_luminal_B_core_candidate_oncogenes_is_associated_with_poor_MFS

Genes (34): PCSK2 CCND1 CDKN2B RPS6KB2 ZNF703 L3MBTL4 ARID1A PAK1 ZMAT4 MAP2K4 DCAF7 PIK3CA RUNX3 APPBP2 RECQL4 HELZ RPS6KB1 SMURF2 ARID1B CDKN2A PAAF1 BRIP1 SERINC3 TSHZ2 ZNF217 RSF1 RUNX1 PPM1D MYC AURKA LYZ BCAS4 TP53 GAB2
Column: pone.0081843.s019.xlsx-Table_S3N-Unnamed_0; pone.0081843.s019.xlsx-Table_S3N-Unnamed_2

Genes (61): MUC5B LAMA2 BLTP1 ARID1B FAT3 TG NEB LRP2 DNAH9 MUC17 LAMA3 MAP2K4 SYNE1 BIRC6 NCOR1 DMD DNAH3 SPEN DNAH2 TENM1 PTPRD MDN1 SPTA1 OBSCN AKT1 HMCN1 ATM ADGRG4 MUC4 CTCF ABCA13 KMT2C DNAH17 SF3B1 CSMD1 RELN ARID1A DST TTN APOB BRCA2 RYR3 RB1 TAF1 MAP3K1 DNAH5 PKHD1L1 PTEN SYNE2 HUWE1 COL6A3 NF1 CACNA1E TP53 USH2A GATA3 CDH1 MACF1 FLG MUC16 DNAH11
Column: pone.0081843.s022.xlsx-Table_S6C-Unnamed_0
Caption: **Table S6A**  A: References of the six recent NGS studies used in the meta-analysis (dataset Meta-analysis). B: Frequency of somatic mutations identified in the 875 NGS breast tumors. C: Co-occurring and mutually exclusive mutations in the 875 NGS BCs (without molecular subtype distinction). D: Frequency of somatic mutations and association with molecular subtypes. E: Co-occurring and mutually exclusive gene mutations associated with luminal A subtype. F: Co-occurring and mutually exclusive gene mutations associated with luminal B subtype. G: Co-occurring and mutually exclusive gene mutations associated with basal subtype. H: Co-occurring and mutually exclusive gene mutations associated with ERBB2 subtype. I: genes targeted by several alterations mechanisms in luminal B subtype.(XLSX)  Click here for additional data file

Genes (57): DNAH11 LRP2 PKHD1L1 NF1 MUC16 DNAH2 USH2A TAF1 MACF1 LAMA3 PTEN LAMA2 CSMD1 GATA3 NCOR1 DMD SYNE2 DNAH5 SYNE1 FAT3 DNAH3 SF3B1 MDN1 BIRC6 TTN TP53 BLTP1 DNAH17 MAP2K4 ADGRG4 MUC17 RYR2 RB1 PTPRD FLG ZFHX4 PIK3CA HMCN1 XIRP2 CTCF TG HUWE1 KMT2C SPEN RUNX1 TENM1 TBX3 MAP3K1 SPTA1 RYR3 DNAH9 NEB OBSCN CACNA1E RELN DST MUC5B
Column: pone.0081843.s022.xlsx-Table_S6C-Unnamed_1

Genes (6): FAT3 MAP3K1 AKT1 MAP2K4 CDH1 GATA3
Column: pone.0081843.s022.xlsx-Table_S6C-Unnamed_11

Genes (457): PTPRD ZNF592 AKAP4 BRWD1 DYNC1H1 TBX3 DOCK11 MYH10 HAUS5 EPS8L1 MYH11 CACNA1E UBC NRK BRWD3 SETX CHD6 DNAH5 CUBN ATP1A4 KIF13A DDR2 UNC5D DNAH2 CHD1L SPEN CACNA1F AKAP9 PDE3A DCC CEP170 RBM19 NINL LRPPRC RAB3GAP2 PJA1 ZDBF2 TP53 DNAH9 BLM ADGRL2 RPGR NEXMIF NRXN3 NAV3 MDN1 DGKG PDZD2 MYH4 FLG2 FBN1 DCAF4L2 TAF1L CEP350 COL18A1 ATAD5 DNAH3 ANAPC5 TLN2 SRRM2 SCN3A CD163L1 MGAT5B ESPL1 KCNT2 N4BP2 BIRC6 NPAS4 MXRA5 ATAD2B BCORL1 CFH ABCC8 ABCA8 CDH1 OBSCN BLTP1 FAT1 CDH9 FER1L5 MYOM3 AHNAK SDCCAG8 MUC12 AKAP17A SPATA31H1 PTPN13 COL22A1 RTL9 SPTBN5 ZNF536 PCDH19 LAMB1 GNPTAB NLRC5 MYH6 TENM4 ANKRD17 THSD7B F5 GCC2 TLE6 SP100 CPXM1 CBLB SETDB1 RNF213 LRP1 LCOR CDC42BPA MTOR NFASC LAMA5 SYNE1 VCAN TTN USP34 PDE4DIP LINGO2 LPA ARID1B DOT1L PTEN SMARCA4 ERBB2 POLQ TSC22D1 COL4A1 CACNA1C CTNND2 EYS UTRN ZFHX3 ZNF438 SHANK2 ARID1A ATP11A HUWE1 AMPD1 MGAM DNAH17 MYLK NOTCH4 QSER1 RIF1 AHCTF1 LTBP1 CFTR BRCA1 PREX1 MUC6 LRP2 THSD7A ZNF540 PKHD1L1 GUCY2C ATM FLNA PRKDC CSMD1 CROCC SCN8A TENM1 PCDHGB6 OTOGL KIAA1210 H3C2 CHD4 MYO7A ZFP28 STAG1 ZNF462 CCDC146 GRIN2B COL1A2 PIWIL1 NHS CSMD3 AHNAK2 SEMA5A VASN DNAH10 SPAG17 ADGRE2 ABCA13 MAP2K4 GATA3 ROR1 ITGA11 SF3B1 NBEAL1 FLII TACC2 ROBO2 RUNX1 SACS CUL7 FLNB COL6A3 KMT2A PDCD11 NEDD9 ASPM PDE4D KCNB2 UBR4 COL1A1 DNAH1 PREX2 SBF2 HYDIN DCHS2 TCHH PKD1L1 NOTCH2 DMD ADGRL3 CPAMD8 LRBA CHGB NHSL2 TRO LAMA4 PEG3 SCN11A PCNT CTCF SCN2A WDFY3 AFDN NCOR1 RIMBP2 UTP20 TASOR2 ABCA4 PCDHA1 RLF TLN1 NBEAL2 AMER1 KNL1 RYR1 MYH7 VPS13B AFF2 KAT6B UNC13C SHROOM2 ERBB3 CCDC185 BAHCC1 STAG2 PLXNA4 NF1 SLC13A1 XIRP2 CIT ITPR1 SPEG VPS13A SVEP1 FAM47C CENPE PCDHB7 NALCN TRIP11 DNAH11 SCN7A CACNA1A TBCD SHD RELN SCN1A TOGARAM2 LAMB3 MUC17 ACTN2 ATN1 TEX15 ERBB4 ADGRG2 ATP4A PLA2G4A BAZ2B FAT4 SMG8 FLNC RIMS2 MED23 EVPL HRNR FMN2 RYR2 MBD1 PKHD1 BRCA2 ADGRG4 DSP AKT1 MYT1L ADGRV1 DSCAML1 NRP2 SDK1 KIF4A GPS2 MYH14 AKAP6 HCFC1 LTBP4 USH2A GPR32 GPR179 ANKRD26 MYB YLPM1 SRGAP1 PCLO FAM171A1 NEK5 PIK3CA MED13 TBL1XR1 EMSY ATP10B CBFB CSMD2 HECW1 MAP1A ASH1L VWF GOLGB1 MED12 DSE WSCD2 KL PLEC CELSR1 TG GRIA3 CACNA1B PTCH1 ANK1 ZNF841 MUC16 SVIL CMYA5 COL14A1 HMCN1 ASXL3 ATP1A3 ITPKB ANO5 PPP1R3A EPHA5 ZFPM2 RYR3 CNOT12 HSPG2 FREM2 PRRC2B WNT7A MUC2 FANCA LAMA2 ACACB MYCBP2 KALRN SPTA1 SI GRIK2 PLXNA2 TRAPPC10 FRMPD4 RBMXL3 RTN4 MAP3K1 KCNH7 MYO3A FAT3 LAMB4 RAPGEF6 NEB TAF1 KMT2C DSPP ATRX ANK3 DYNC2H1 FCGBP MGA DNAH7 TEP1 FOXA1 CR1 MYO5B MUC4 HELZ EGFR LAMA3 DYRK1A UBR5 SLC4A5 DST PLCB4 NSD2 DNAH8 TLR4 SYCP2 SPHKAP LAMA1 RB1 GRM3 DMXL1 ZFP36L1 DNAH6 MYO10 PRPF8 CHD9 GRIN2A LCT BAZ1A EML5 FARP2 CCNB3 WNK3 MEFV ZFHX4 PPEF1 PTPN22 CNTNAP4 PCNX2 SYNE2 PLCG1 GTSE1 MUC5B HECTD4 MAST4 WDR7 PLCE1 PCDH15 HIF3A PHF3 MADD CADPS FLG NLRC4 SRCAP APOB TPO COL12A1 MACF1 FRAS1 PIK3R1 CNTLN COL6A6 ANKRD12
Column: pone.0081843.s022.xlsx-Table_S6D-Unnamed_0; pone.0081843.s022.xlsx-Table_S6D-Unnamed_9; pone.0081843.s022.xlsx-Table_S6D-Unnamed_18; pone.0081843.s022.xlsx-Table_S6D-Unnamed_27; pone.0081843.s022.xlsx-Table_S6D-Unnamed_36; and 1 more

Genes (99): AMER1 TBL1XR1 CYFIP2 RYR2 MAST4 DNAH6 PTEN ABCA13 MGA ITPKB ARID1A NINL NKAIN4 LCT MED23 FLNC PRKDC KMT2C PIK3R1 MAP3K1 ACTN2 CCDC146 SPEN FLG CACNA1E AKT1 CDH1 MYB CCNB3 NOL6 PPEF1 MUC5B WNT7A UBR5 ATM AHNAK2 CSMD1 RYR3 NEB HMCN1 MUC16 DGKG RIMS2 TP53 APOB NEDD9 LRBA OBSCN FOXA1 ATN1 ZFHX3 DLG1 MACF1 AFDN SHD ESPL1 PCDH19 WDFY3 TEX15 SYNE1 TAF1 SDK1 ERCC6L2 CBFB BLTP1 SVEP1 SYNE2 GATA3 COL14A1 DMD RUNX1 PTPRD CCDC88B CTCF TBX3 LAMA2 HCFC1 GRIK2 MTOR NEK5 GP1BA NCOR1 CEP128 MAP2K4 PDZD2 MGAM USH2A PIK3CA NRK TTN UNC5D RYR1 SF3B1 NF1 GPS2 FANCA FREM2 ANK3 NFASC
Column: pone.0081843.s022.xlsx-Table_S6E-Unnamed_0

Genes (99): MGA KMT2C FANCA RUNX1 BLTP1 NFASC DNAH6 DMD CDH1 SYNE1 AFDN FLNC FLG SF3B1 PRKDC AMER1 ESPL1 ANK3 NF1 ERCC6L2 CACNA1E TEX15 FOXA1 TTN FREM2 ZFHX3 SDK1 HMCN1 ACTN2 SVEP1 AKT1 PPEF1 AHNAK2 RYR3 GP1BA CYFIP2 APOB ARID1A NOL6 MAST4 NINL MUC5B ZFHX4 MED23 NEK5 PCDH19 MUC16 GPS2 NCOR1 RYR1 LCT NKAIN4 CCDC146 ITPKB DLG1 RIMS2 USH2A NEB TBL1XR1 COL14A1 PTEN UNC5D GATA3 MAP2K4 NEDD9 PDZD2 CBFB SYNE2 ATN1 NRK LAMA2 CTCF ATM CEP128 OBSCN PTPRD WDFY3 UBR5 SHD TBX3 LRBA MTOR MYB TAF1 WNT7A CCDC88B RYR2 TP53 CSMD1 PIK3R1 DGKG SPEN GRIK2 MACF1 MAP3K1 MGAM PIK3CA CCNB3 HCFC1
Column: pone.0081843.s022.xlsx-Table_S6E-Unnamed_1

Genes (73): KMT2C PTPRD ERCC6 SELP SLC4A4 KCNH7 MAP3K1 CIT DOT1L SCN1A NAALADL2 ATP10B CADPS CDH9 FAT3 DMD APOB NOTCH4 PKHD1L1 MUC2 SYNE1 RELN CSMD2 CNTLN BAZ1B GATA3 RYR2 SYNE2 RAB3GAP2 MUC4 CEP250 CR1 TTN MYH10 NPAS4 CDC42BPA TBX3 DNAH9 CDHR1 PIWIL2 CDH1 MUC5B ATM HUWE1 MLLT10 PIK3CA SETX TRRAP DYNC2H1 CENPE PIK3R1 GSPT1 PLXNA2 ATRX RYR1 PCNX2 MUC16 MAP2K4 PCDHGB6 HMCN1 KCNB2 MUC17 SEMA5A SACS FN1 PCLO ASH1L PTEN FLG TEP1 TP53 PLCE1 OBSCN
Column: pone.0081843.s022.xlsx-Table_S6F-Unnamed_0

Genes (73): CIT PKHD1L1 MUC5B PLXNA2 TP53 TBX3 SEMA5A CNTLN DYNC2H1 RYR2 BAZ1B PTEN PIK3R1 ATRX MYH10 GATA3 CENPE SYNE2 KCNH7 PIK3CA DOT1L HMCN1 SELP SYNE1 MLLT10 HUWE1 WNK3 PIWIL2 MUC17 PCNX2 MUC16 TRRAP SCN1A RELN SLC4A4 OBSCN ATM MUC2 ATP10B NPAS4 MAP2K4 GSPT1 CDH1 SACS FLG CDH9 FAT3 RYR1 TEP1 PCDHGB6 ASH1L PCLO MUC4 CEP250 CR1 NAALADL2 KCNB2 MAP3K1 RAB3GAP2 CADPS ERCC6 CDC42BPA TTN NOTCH4 DMD DNAH9 PLCE1 KMT2C FN1 SETX PTPRD CSMD2 CDHR1
Column: pone.0081843.s022.xlsx-Table_S6F-Unnamed_1

Genes (95): SPTA1 MTMR12 USH2A ARHGEF1 DNAH11 HYDIN FLG2 ZFHX4 ADGRL3 CNTNAP2 DNAH9 TP53 FAM135B ZNF318 MUC17 PREX1 FER1L5 KIAA1210 MACF1 COL6A3 HIVEP3 FAT3 FLG BAZ1A LAMB4 PREX2 TEP1 XIRP2 RPGR AKAP6 HRNR DNAH2 DOCK11 NELL1 DLG5 CELSR1 TTN PIK3CA AGO4 COL12A1 MXRA5 MYH14 AKAP9 MUC16 RYR2 UBR4 CSMD3 KMT2C ANK1 CACNA1F ZNF365 MYO10 MYO3A ARID1B AKAP4 LAMA2 AHNAK PCDH15 BRCA2 FAM117B SYNE1 MUC5B MYH4 ANKRD50 PPP4R2 APOB GOLGB1 PPFIA4 F5 LAMA1 DST FRAS1 ASXL3 CACNA1B DNAH7 EPS8L1 RB1 ANAPC5 BRCA1 HSPG2 RELN CSMD2 ADGRG4 SPEG CENPF PKHD1L1 SCN3A DNAH3 LAMA4 UTRN PTPRZ1 OBSCN MEFV LRP2 UNC5D
Column: pone.0081843.s022.xlsx-Table_S6G-Unnamed_0

Genes (95): RPGR DNAH2 MUC5B LAMA2 FRAS1 FAM117B HRNR ARID1B COL12A1 PREX2 ANK1 ZNF536 FLG2 PTPRZ1 FLG CNTNAP2 HIVEP3 XIRP2 BAZ1A MTMR12 MACF1 PKHD1L1 TP53 EPS8L1 ANKRD50 DOCK11 CENPF UNC5D LAMA1 DNAH3 DNAH11 ZFHX4 SCN3A AKAP6 DST ASXL3 GOLGB1 COL6A3 RYR2 LAMB4 PIK3CA UBR4 PPP4R2 LAMA4 RELN KIAA1210 SPEG LRP2 SYNE1 F5 FAM135B MYH4 CSMD2 USH2A ADGRG4 APOB PCDH15 PPFIA4 MYO3A ZNF365 HYDIN NELL1 DLG5 MEFV ARHGEF1 PREX1 UTRN CACNA1B CELSR1 DNAH9 HSPG2 DNAH7 AKAP4 KMT2C TTN FER1L5 MUC16 ZNF318 ADGRL3 ANAPC5 MYH14 BRCA1 OBSCN FAT3 MUC17 CSMD3 AGO4 SPTA1 TEP1 AKAP9 MYO10 MXRA5 CACNA1F BRCA2 RB1
Column: pone.0081843.s022.xlsx-Table_S6G-Unnamed_1

Genes (29): SRPRA EYS TLN2 MUC17 PIK3R1 KMT2C BRCA2 NEXMIF TP53 BLTP1 WDFY3 RYR2 DCC TTN FLG MUC16 CACNA1E LRP2 DNAH11 USH2A SYNE2 ATP1A4 SRCAP LRP1 MUC4 PKD1L1 ASPM PIK3CA ERBB3
Column: pone.0081843.s022.xlsx-Table_S6H-Unnamed_0

Genes (29): PIK3R1 TP53 PKD1L1 ATP1A4 DNAH11 PIK3CA MUC4 LRP1 KMT2C USH2A EYS SRCAP RYR2 FLG MUC17 MUC16 TLN2 WDR7 TTN BRCA2 ERBB3 WDFY3 LRP2 SYNE2 BLTP1 NEXMIF DCC SRPRA CACNA1E
Column: pone.0081843.s022.xlsx-Table_S6H-Unnamed_1

Genes (9): RUNX3 RUNX1 FOXO3 ARID1A L3MBTL4 MAP2K4 TP53 ASXL1 PIK3CA
Column: pone.0081843.s021.xlsx-Table_S5A-Unnamed_1
Caption: **Table S5A**  A: Criteria for our selection of the 9 sequenced genes. B: Gene mutation analysis of ARID1A, ASXL1, FOXO3, L3MBTL4, MAP2K4, PIK3CA, RUNX1, RUNX3 and TP53 in a large set of BCs including our panel of 188 BCs. C: Frequency analysis of genomic alterations targeting specific regions or genes in the five molecular breast cancer subtypes.(XLSX)  Click here for additional data file

Genes (18): EGFR RUNX1 CDKN2A RUNX3 MYC TP53 ZNF717 ZNF703 MAP3K1 ERBB2 CCND1 ARID1B PIK3CA ASXL1 ARID1A L3MBTL4 MAP2K4 FOXO3
Column: pone.0081843.s021.xlsx-Table_S5C-Unnamed_1

Genes (20): FAM78A MTAP CITED4 ZBTB14 SP100 PNRC1 ZFP36L2 SAMD9L HACE1 L3MBTL4 STAT5A POPDC1 PRDM1 ASS1 DECR1 FBXO32 PTPRK FOXO3 AFDN POPDC3
Column: pone.0081843.s023.xlsx-Table_S7-Unnamed_2
Caption: **Table S7**  Genes commented in discussion with supplemental references.(XLSX)  Click here for additional data file

Paper: PMC3886975 (part 2 of 2)
